Paper: PMC13710829
Source: Rummagene, which extracts columns of genes from supplementary tables. Genes are given as human symbols even where the study used another organism, and not in the table's order.

Column: MLF2-9999-0-s001.docx-0-Gene; MLF2-5-597-s001.docx-0-Gene
Genes (5): CXCL10, CXCL9, GAPDH, IFI35, IRF1
